Paper: PMC2675850
Gene lists read by software from the paper's tables and supplementary files (Rummagene). Names were converted to human gene symbols, whatever the organism studied; row order is not kept.

Column: cin-03-341.nxml--Cytoband
Caption: progression in control of cell proliferation and apoptosis are shown in Table 4 and **5**  Copy number gain and loss of genes related to cell proliferation and apoptosis in tumor DNA related to tumor progression (Dukes C + D)ELMO1CDC2L5EDG5NOTCH3JUND
Genes (5): CNOT7, SOX7, CCN4, PTP4A3, FGF20

Column: cin-03-341.nxml--Proliferation
Genes (20): NOTCH3, ARHGEF18, HMG20B, ADRA1D, CDK13, PPAN, GDF15, RBBP9, MRM2, GTF2IRD1, SOX12, EGFR, TSPAN16, CDC25B, PTPN12, S1PR2, SFRP4, PTPRA, MCM8, PRDX2

Column: cin-03-341.nxml--Apoptosis
Genes (5): S1PR2, NOTCH3, JUND, CDK13, ELMO1
